Gene lists read by software from the paper's tables and supplementary files (Rummagene). Names were converted to human gene symbols, whatever the organism studied; row order is not kept.

Genes (7): MLH1 MSH2 MSH6 PMS2 SETD2 STAT1 STAT3
Column: mmc8.docx-0-Antibody

Paper: PMC12275031
